Gene lists read by software from the paper's tables and supplementary files (Rummagene). Names were converted to human gene symbols, whatever the organism studied; row order is not kept.

Genes (11): ADGRD2, CACNG6, CSMD3, DPYSL5, LIN28A, NDST4, SBK2, SLC4A10, SLITRK1, TEX19, UCP1
Column: fmed-08-667543.nxml--Unnamed_0
Caption: and down-regulated genes were identified between high and low YTHDF1 expression breast cancer samples (**Table 3**)  DEGs between high and low YTHDF1 expression in breast cancerUCP1AC005150.1NDST4LIN28ASLITRK1RHOXF1P1CACNG6SLC4A10TEX19SBK2LINC00844DPYSL5AC025423.3ADGRD2CSMD3AL355075.4

Paper: PMC8380833
